Source: Rummagene, which extracts columns of genes from supplementary tables. Genes are given as human symbols even where the study used another organism, and not in the table's order.

Genes (21): CYP2D6, NUDT15, IFNL3, HLA-A, TPMT, CYP4F2, HLA-B, DPYD, CFTR, ABCG2, CYP3A5, VKORC1, SLCO1B1, G6PD, CYP2C19, CYP2B6, RYR1, CYP2C9, UGT1A1, IFNL4, CACNA1S
Column: v1.xml-Table_1-Gene

Paper: PMC12262141
